Paper: PMC7903889
Gene lists read by software from the paper's tables and supplementary files (Rummagene). Names were converted to human gene symbols, whatever the organism studied; row order is not kept.

Column: supp_mcs.a005454_Supplemental_Table_3.docx-0-Gene
Caption: Supplemental Material
Genes (52): AKT1 ATM ATR COIL CTC1 DCLRE1B DCP2 DCPS DKC1 EXOSC10 FBL GEMIN7 GEMIN8 MCPH1 NAF1 NBN NEK6 NHP2 NOP10 NOP56 NOP58 NUDT16 PARN POT1 PPP1R10 PRKDC RTEL1 RUVBL1 RUVBL2 SBDS SIRT1 SNU13 STMN1 STN1 STRAP TEN1 TERF1 TERF2 TERF2IP TERT TINF2 TNFRSF25 TOE1 UPF1 USP7 WRAP53 WRN XRCC5 XRCC6 XRN1 ZBTB48 ZCCHC8
